Gene lists read by software from the paper's tables and supplementary files (Rummagene). Names were converted to human gene symbols, whatever the organism studied; row order is not kept.

Genes (13): AMH, BCL2, BMPR1B, BMPR2, CASP3, CCND1, GDF9, INHBB, PCNA, SMAD1, SMAD4, SMAD9, TGFBR1
Column: mmc1.docx-0-Gene_name

Paper: PMC11705381
